Gene lists read by software from the paper's tables and supplementary files (Rummagene). Names were converted to human gene symbols, whatever the organism studied; row order is not kept.

Genes (281): ABCC4, ACSL5, ACTR3C, ADAMTS5, ADRA2A, AKAP7, ALDH18A1, ANK3, AP3S1, AP5M1, APOH, AQP4, AR, ARG1, ARL1, ARL14EPL, ASZ1, ATG12, ATP8B4, AXIN2, B3GALT5, BACE2, BACH1, BCAS3, BMP6, BRCA2, BTG3, CASP2, CASP7, CCT8, CDK1, CDK14, CDO1, CDYL2, CEP112, CEP152, CFAP61, CFTR, CHPT1, CHST9, COMMD10, COPS2, CPQ, CRNKL1, CXADR, CXCL12, DACH1, DEPDC1B, DEUP1, DMXL1, DRICH1, DTWD1, DTWD2, DYNLRB2, EDA, EID1, ELOC, ENPP3, ENTPD1, EPB41L2, EPHB6, ERC2, EXOC5, FAM227B, FAM3B, FAM81B, FBN1, FECH, FGF7, FOXA2, FOXB2, FREM1, FRMD3, FRY, FUT8, FXN, FZD1, GALK2, GDAP1, GET1, GGT1, GIMAP2, GIMAP6, GIMAP7, GIMAP8, GLYATL1, GNA13, GNAZ, GNPTAB, GPAM, GPC6, GPR180, GRAMD1A, GSTK1, HDC, HEMK2, HUNK, IDNK, IFRD1, IGF1, IGLL1, IGSF5, INSM1, ITGA9, JPH1, KEL, KIZ, KRTAP13-1, KRTAP13-3, KRTAP13-4, KRTAP15-1, KRTAP19-1, KRTAP19-2, KRTAP19-3, KRTAP19-4, KRTAP19-5, KRTAP19-6, KRTAP19-7, KRTAP20-1, KRTAP20-4, KRTAP22-1, KRTAP22-2, KRTAP6-1, KRTAP6-2, KRTAP6-3, LACTB2, LCA5L, LRIG1, LRRC61, LRRC9, LTN1, LVRN, LY96, MAP3K7CL, MBIP, MBNL2, MCTP1, MED23, MIPOL1, MIS18A, MPHOSPH6, MRAP, MSC, MTERF3, MX1, MX2, MYBPC1, MYRIP, N4BP2L1, NAA20, NACA2, NALF2, NBEA, NETO1, NKX2-1, NKX2-2, NKX2-4, NR3C2, NUP37, ONECUT2, OPRK1, OR9A2, OTX2, PABIR1, PARPBP, PAX1, PAX9, PDE4D, PGM5, PI15, PIP, PIP5K1B, PMCH, PPM1A, PPM1H, PRKACG, PRKCA, PRKD1, PRL, PRUNE2, PSMC2, PTDSS1, RAB36, RALGAPA2, RARRES2, RELN, REPIN1, RFC3, RGS9, RHOBTB1, RIN2, RIT2, RSPH14, RTN1, RWDD2B, RXFP2, SCAF4, SDC2, SECISBP2L, SEMA6A, SETBP1, SH3BGR, SHC4, SHOC2, SLC24A3, SLC25A21, SLC26A5, SLC27A2, SLC4A4, SLCO5A1, SMCO4, SOD1, SORBS1, SOX21, SOX4, SPIC, ST8SIA3, STAU2, STXBP6, SULF1, SYCP3, SYT4, TBX2, TBX4, TCTN3, TECTB, TGDS, TMEM139, TMEM252, TMEM26, TMEM70, TMPRSS2, TRAM1, TRIM36, TRPV5, TRPV6, TSPYL5, TTC6, UBE2W, UGT2A1, UGT2A2, UGT2B4, URB1, USP16, USP25, UTP20, VLDLR, VTI1A, WASHC3, WNT5A, XKR9, XRN2, ZDHHC6, ZNF134, ZNF17, ZNF28, ZNF302, ZNF320, ZNF329, ZNF331, ZNF350, ZNF468, ZNF544, ZNF547, ZNF548, ZNF550, ZNF551, ZNF599, ZNF600, ZNF606, ZNF610, ZNF613, ZNF615, ZNF677, ZNF765, ZNF776, ZNF792, ZNF813, ZNF816, ZNF880, ZSCAN18
Column: JCB_202104108_TableS2.xlsx-Sheet2-DEigen1_1_5_STD_B_to_A_genes
Caption: contain 300 genes that are therefore moving from the B to the A compartment (**Table S2**)  shows genes identified through ΔEigen 1 analysis (in at least six cancer cell lines or in all four cancer cell lines represented in the axis)  Click here for additional data file

Genes (78): ARSF, BLID, BMP2, BMP5, CAMK4, CAPNS2, CMKLR1, COL21A1, COL8A1, CYLD, DCBLD2, DCHS2, DLC1, DMD, ERG, ESD, FTHL17, GFRAL, HCRTR2, IL15, IL22, IL26, ITGBL1, IVL, KCNJ15, KCNJ6, KDSR, LCE1A, LCE1B, LCE1C, LCE1D, LCE1E, LCE1F, LCE2A, LCE2B, LCE2C, LCE2D, LCE3A, LCE3B, LCE3C, LCE3D, LCE3E, LCE4A, LCE6A, LPCAT2, MMP2, MN1, MTAP, MXRA5, NALCN, NOD2, NREP, NRG1, PALM2AKAP2, PAX3, PCNA, PITPNB, PRKCQ, PRND, PRNP, PROKR2, PRR9, PTPN3, SACK1B, SALL1, SEMA3A, SERPINB12, SERPINB5, SGCZ, SLC6A2, SLCO3A1, SMCP, SORL1, ST3GAL6, STARD4, SV2B, TENM3, TINAG
Column: JCB_202104108_TableS2.xlsx-Sheet2-DEigen1_-1_5_STD_A_to_B_genes

Genes (51): ACSL5, ALDH18A1, ARL1, BACE2, BRCA2, CDK14, CFAP61, CHPT1, CRNKL1, DEUP1, ENTPD1, ERC2, FAM3B, FOXA2, FRY, FZD1, GPAM, IGF1, INSM1, KIZ, MX1, MX2, MYBPC1, N4BP2L1, NAA20, NBEA, NKX2-2, NKX2-4, NUP37, PARPBP, PAX1, PMCH, RALGAPA2, RFC3, RIN2, RXFP2, SLC24A3, SMCO4, SORBS1, SPIC, SYCP3, TCTN3, TECTB, TMPRSS2, TTC6, UTP20, VTI1A, WASHC3, WNT5A, XRN2, ZDHHC6
Column: JCB_202104108_TableS3.xlsx-Final_cluster_list-Unnamed_1
Caption: as BACE2. The majority of these genes (256) are grouped in 48 proximal clusters (**Table S3**)  shows gene clusters that switch compartment identity with progression  Click here for additional data file

Genes (53): ABCC4, AP5M1, APOH, AQP4, ATP8B4, AXIN2, BCAS3, CEP112, CEP152, CHST9, COPS2, DTWD1, EID1, EXOC5, FAM227B, FBN1, FECH, FGF7, GALK2, GNA13, GPC6, GPR180, HDC, LRRC9, MBIP, MBNL2, NACA2, ONECUT2, PAX9, PRKCA, RGS9, RTN1, SECISBP2L, SHC4, SLC25A21, SLC27A2, SOX21, ST8SIA3, TBX2, TBX4, TGDS, UGT2A1, UGT2A2, UGT2B4, ZNF302, ZNF350, ZNF599, ZNF610, ZNF613, ZNF615, ZNF677, ZNF792, ZNF880
Column: JCB_202104108_TableS3.xlsx-Final_cluster_list-Unnamed_4

Genes (55): B3GALT5, BTG3, CCT8, CXADR, GET1, HEMK2, HUNK, IGSF5, KRTAP13-1, KRTAP13-3, KRTAP13-4, KRTAP15-1, KRTAP19-1, KRTAP19-2, KRTAP19-3, KRTAP19-4, KRTAP19-5, KRTAP19-6, KRTAP19-7, KRTAP20-1, KRTAP20-4, KRTAP22-1, KRTAP22-2, KRTAP6-1, KRTAP6-2, KRTAP6-3, LCA5L, LTN1, MAP3K7CL, MIS18A, MRAP, RESF1, RWDD2B, SCAF4, SH3BGR, SOD1, ZNF134, ZNF17, ZNF28, ZNF320, ZNF329, ZNF331, ZNF468, ZNF544, ZNF547, ZNF548, ZNF550, ZNF551, ZNF600, ZNF606, ZNF765, ZNF776, ZNF813, ZNF816, ZSCAN18
Column: JCB_202104108_TableS3.xlsx-Final_cluster_list-Unnamed_7

Genes (47): ACTR3C, AKAP7, AP3S1, ARG1, ARL14EPL, ATG12, CASP2, CDO1, DEPDC1B, DMXL1, DTWD2, EPB41L2, EPHB6, FAM81B, GIMAP2, GIMAP6, GIMAP7, GIMAP8, GNAZ, GSTK1, IGLL1, KEL, LACTB2, LRRC61, LVRN, MED23, MSC, OR9A2, PDE4D, PIP, PRL, PSMC2, RAB36, RARRES2, RELN, REPIN1, RSPH14, SEMA6A, SLC26A5, SLCO5A1, SOX4, SULF1, TMEM139, TRAM1, TRPV5, TRPV6, XKR9
Column: JCB_202104108_TableS3.xlsx-Final_cluster_list-Unnamed_10

Genes (28): ANK3, CDK1, CPQ, ELOC, FOXB2, FRMD3, FXN, GDAP1, IDNK, JPH1, LY96, MTERF3, PABIR1, PGM5, PI15, PIP5K1B, PRUNE1, PTDSS1, RHOBTB1, RIT2, SDC2, STAU2, SYT4, TMEM252, TMEM26, TMEM70, TSPYL5, UBE2W
Column: JCB_202104108_TableS3.xlsx-Final_cluster_list-Unnamed_13

Genes (46): ADAMTS5, ADRA2A, AR, ASZ1, BACH1, BMP6, CASP7, CDYL2, CFTR, COMMD10, CXCL12, DACH1, DYNLRB2, EDA, ENPP3, FREM1, FUT8, GGT1, GLYATL1, GRAMD1A, IFRD1, ITGA9, LRIG1, MIPOL1, MPHOSPH6, MTERF3, MYRIP, NALF2, NETO1, NKX2-1, NR3C2, OPRK1, OTX2, PPM1A, PPM1H, PRKD1, PRUNE2, SETBP1, SHOC2, SLC4A4, STXBP6, TRIM36, URB1, USP16, USP25, VLDLR
Column: JCB_202104108_TableS3.xlsx-Final_cluster_list-Unnamed_15

Genes (50): CAPNS2, COL8A1, CYLD, DMD, ERG, FTHL17, IL22, IL26, ITGBL1, IVL, KCNJ15, KCNJ6, KDSR, LCE1A, LCE1B, LCE1C, LCE1D, LCE1E, LCE1F, LCE2A, LCE2B, LCE2C, LCE2D, LCE3A, LCE3B, LCE3C, LCE3D, LCE3E, LCE4A, LCE6A, LPCAT2, MMP2, MN1, NALCN, NOD2, PALM2AKAP2, PAX3, PCNA, PITPNB, PRND, PRNP, PRR9, PTPN3, SERPINB12, SERPINB5, SLC6A2, SLCO3A1, SMCP, ST3GAL6, SV2B
Column: JCB_202104108_TableS3.xlsx-Final_cluster_list-Unnamed_19

Genes (28): ARSF, BLID, BMP2, BMP5, CAMK4, CMKLR1, COL21A1, DCBLD2, DCHS2, DLC1, ESD, GFRAL, HCRTR2, IL15, MTAP, MXRA5, NREP, NRG1, PRKCQ, PROKR2, SACK1B, SALL1, SEMA3A, SGCZ, SORL1, STARD4, TENM3, TINAG
Column: JCB_202104108_TableS3.xlsx-Final_cluster_list-Unnamed_22

Paper: PMC8669499
